Gene lists read by software from the paper's tables and supplementary files (Rummagene). Names were converted to human gene symbols, whatever the organism studied; row order is not kept.

Genes (8): CCR1 CCR2 CCR3 CCR4 CCR5 CD4 IL6 IL6R
Column: 1471-2180-5-20.nxml--Gene
Caption: to compare gene expression in control untreated and Tat-treated cell cultures. Tables 3 and **4**  Expression profile of cytokine-related genes in epithelial cell lines exposed for 4 h to exogenous Tat protein (100 ng/ml)MIFIL-19IL-13RA1GP130CCR3IL-11SCYE1BMP2IL-18TGFb1SCYC1BMP1VEGF-CIL-15TNFR1VEGF-BCXCR4IL-6IL-10LT-bPDGFaLTbRSCYA5 / RANTESIL-20

Genes (13): AIMP1 BMP1 BMP2 CCR3 CXCR4 IL10 IL11 IL15 IL18 IL6 MIF TNFRSF1A XCL1
Column: 1471-2180-5-20.nxml--Gene_name

Paper: PMC1090582
